Paper: PMC7065961 (part 2 of 2)
Gene lists read by software from the paper's tables and supplementary files (Rummagene). Names were converted to human gene symbols, whatever the organism studied; row order is not kept.

Column: NIHMS1548185-supplement-Sup_Tables.xlsx-SI_Table_6-Supplementary_Table_6_Differential_expression_analysis_human_olfactory_HBCs_versus_respiratory_HBCs
Caption: single cells was performed (5,538–11,184 cells per case; Fig. 1; Extended Data Fig. 1; **Supplementary Table 2**)
Genes (670): NDUFS7 SPRY1 RASSF6 BST2 EPHA2 RPL35A RPS23 KRTCAP2 PRDX1 RNF145 CLIC1 DSG3 CTSB IGFBP6 TXNIP CTNND1 NCOA7 WLS C19orf33 RAB4A GCLC MUC4 NTF3 RPS27 SELENOP GAS1 GCHFR SPINT2 AJUBA TPI1 SDR16C5 SERPING1 GDE1 TREM2 ANXA2 RPS12 CIB1 NACA MYL6 UGDH AKR1C1 TAGLN H2AJ MFSD2A AGR2 AHNAK2 ALDH1A1 ITM2C UGT2A1 ARL2 SMS S100A4 EPAS1 CYC1 MYADM PIK3R1 CEBPD CYBA NMU PLLP ISLR TNFRSF21 ACADVL BHLHE40 ALDH2 CHMP4B PERP PSMA4 SNRPB UQCR10 PSMB1 EPHX1 RAP2B TMEM213 ATP13A5 RPL34 ANXA5 NHSL3 PGAM1 BICDL2 NDUFS3 FGFBP1 UQCRFS1 MMP24OS TPD52L1 MAST4 SINHCAF ST14 DST C6orf132 FAM133B FXYD1 AQP3 SON PI3 NDUFS6 B2M PDPN ATP1B3 SCARA3 PGM2L1 CALD1 GSTM3 MRPL14 GSTP1 NDUFA6 SLC25A6 TXNDC17 GAPDH SNCG JUNB FUT2 KRT19 CTSK BEX4 GPX2 TMPRSS4 STATH NPPC FLRT3 DCXR ASS1 MSMB ASRGL1 NOS2 GAMT COPE CCDC8 GJB3 EIF3A SPATS2L F3 SELENOH NIBAN2 CTNNAL1 CLCA4 OSTF1 SYT8 VAMP8 ST6GALNAC1 GSTK1 ID3 S100A14 TRIM7 APRT LAMTOR5 SERPINB3 HS3ST1 RHBDL2 PHGDH SVOPL FN1 SERPINF1 RDH10 DYNLL1 NET1 UQCRC1 TPT1 RPL22 RHBDD2 SH3BGRL3 OAF MPV17L SDC4 SLC6A14 CAVIN1 ABCC5 CTTN GABARAPL1 PPP1R10 HLA-A COX7A2 KRT16 CTSC GLTP GJB4 PNRC1 DENND2C SNAI2 APOD CYP26A1 CPE IGFBP7 NDUFB4 VIM MRPL41 LAMA3 MEIS2 SDCBP2 FAM107B FOSB MPHOSPH8 TPM2 LAMB1 KRT15 FGFR3 ADGRG1 HLA-B BTG2 NFKBIA RBMX GSTA4 FBLN1 TCF4 RPLP0 TCN2 ARPC2 IDI1 NUPR1 UGCG VMO1 SRSF7 GDF15 CLEC2B LGALS3 CAPZA1 ATP1B1 DSP NECTIN4 CST3 NCOA4 CXCL17 BBLN PDLIM1 LCN2 CKMT1B EMP3 ARF5 MISP PPIC KRT10 BAIAP2 HLA-C COX5B RPS27L LGALS7 NHERF1 CLU CA12 ANKRD37 COMMD6 NDRG2 RBP1 IGFBP5 S100A10 ZNF750 CAPN2 CAPG SLC16A3 GADD45B SQSTM1 ATP5F1B LY6E PARD6B KLF5 OLFML2A ARHGAP24 EIF6 RRAD RIOK3 RNH1 LYPD2 CD55 S100A9 RAB11FIP1 RPL36 TIMM8B TOMM7 GNG4 BEX3 PYCARD ZNF331 ACTA2 EZR BASP1 LRRC8A A4GALT APP SSPN CES1 DCN GJA1 SOX15 PLA2G10 EIF4A2 ZFP36L1 GADD45A TPM1 S100A6 FABP5 TUBB PAK1 IDH2 ATF3 CARD19 PPP1R14B CYP24A1 COXFA4 IFITM3 TCEAL9 N4BP2L2 SPINK5 KRT18 TMSB10 ODC1 TALDO1 TLE5 NPM1 TNS1 ABCG1 NFIB SDC1 DUSP6 ASAH1 CYBRD1 SNRPN BIRC3 ENSA HLA-DRA SERPINB5 CLDN1 ATP5F1C GSN GK5 NUCKS1 SP8 AGPAT2 CXCL1 NDUFB9 CCN2 ETHE1 KLF10 FGL2 IFI27L2 GUK1 TSPAN1 MUC5AC MVP SH3GLB1 P4HB DLK2 ERRFI1 JUP CLCA2 DPYS MDH2 KRT6A ATP1A1 TSC22D3 BEX2 NRCAM PHLDA2 COX5A NDUFB2 CYB5A SOX4 ALOX15 ATP6V0B MT-ND3 GPRC5C ELOB FXYD3 PKIB CXCL2 PALLD BCAM IFITM2 ALDH3A2 GSTA1 ITM2A AKR1B10 CIRBP RAB5IF PPP1CA COX7B STOM ENO1 ARPC3 PLAT TSHZ2 TIMP3 MGST2 CYP4B1 CAV1 LLGL2 PPA1 SLC2A1 PSMB3 TSPO PSMB8 TXN KRT7 TIMM13 PLD3 S100P CXCL3 FAM3D CLCF1 TAX1BP3 BNIP3 CD9 GPNMB UAP1 TMED3 CLDN7 CTSV CDH2 KRT23 MFAP4 ANKH TUBB2A SRSF5 FMO2 CSTA NECTIN1 KRT5 AKR1C2 HEBP2 RPL37 GOLGB1 WFDC2 CD82 KLF3 NR4A1 RPL38 IL6 ADAM15 H3-3B SFN POMP PKM ANKRD12 BAG1 MIF NEDD9 H4C3 CSTB ZFP36L2 CAPN1 CCN1 ADRM1 ECI2 DLX5 SERF2 IER3 SERPINE2 ELF3 RHOV CD44 DYNLT1 PKP3 PFDN5 CTSH MMP10 CD63 AKR1C3 NSG1 MT-ATP6 SQLE TMEM40 UQCRQ DEGS2 FBXO2 MAL2 ADRB2 RPS24 ST13 LAD1 SELENOM EGR3 ALDH3A1 AOPEP NTS UPK1B TSC22D1 OAT OGFRL1 STING1 MYL9 DNAJB1 COX8A SAA1 SERPINB1 MDK CDKN1C LUM RPL24 CHPT1 RBM3 EFNA1 B4GALT5 AKAP9 EFHD2 MUC1 RPS25 SNX3 HSPB1 PAX6 RPS3A FLNA CHCHD10 IER2 ID2 THBS1 S100A8 C12orf57 CXCL14 SPRY2 GNAS VPS37B EPB41L2 ANXA1 TACSTD2 DUSP5 CXADR TMEM165 KRT17 ZFP36 TRAF4 TMEM123 MIEN1 HMGA1 SOCS3 NDN OVOL1 ZDHHC3 EGR2 LGALS1 JCHAIN TAGLN2 ARF6 SPARC CXCL8 LOXL4 KIF21A TRMT112 EGR1 IRF1 RPL36AL SEMA5A ITGA6 PSMA7 GPRC5A GLRX PLPP2 COX6B1 SYNGR2 SPOCK1 CLDN4 PRNP SGMS2 LMCD1 HBEGF RPS21 CCNL1 ATP6V0D1 TPM4 HRAS FTL LDHA ATP5F1A EMP1 G0S2 GEM NDUFA9 PLAUR GABRP COX4I1 EFEMP1 RTN3 HEY2 RAC1 SERPINB4 RPL30 DHRS3 NAPRT CDC42EP4 JUN CITED2 ATP5MC3 SPINT1 USP18 COX6A1 SELENBP1 JAG2 DEK SERPINB13 AQP5 RPL21 EMP2 ADH1C BSG FOS S100A11 FAM3B ID4 ARPC1B CAST NAP1L1 EPCAM GSTM5 FCGRT HPGD GSTO1 PPDPF TUBA1C RAB38 RPL36A LIMA1 EFEMP2 KRT8 PSMB6 PFN1 CH25H LAMP1 TP63 CYSTM1 S100A16 RAPGEFL1 LYPD3 CMTM6 LY6D GNB2 SERINC2 ANXA7 DBI B4GALT4 PALMD ZNF292 WSB1 IGF1 DAZAP2 CCDC80 SULT1E1 TFCP2L1 ATP5MF COX6C CTSD AKR1A1 BOC OCIAD2 JTB LSR IGFBP3 CRACR2B SLC25A5 CCL2 SLPI LMNA IGFBP2 VEGFA FAM107A ANXA11 IFT172 MGST1 GPM6A PPP4C RPL5 TUSC1 POSTN SLC23A2 TM4SF1 TKT MARVELD1 CALML3 NR3C1 SOX2 JUND DKK3 SREBF1

Column: NIHMS1548185-supplement-Sup_Tables.xlsx-SI_Table_7-Supplementary_Table_7_All_unique_ORs_identified_in_our_samples
Caption: single cells was performed (5,538–11,184 cells per case; Fig. 1; Extended Data Fig. 1; **Supplementary Table 2**)
Genes (141): OR52I1 OR6C75 OR5M3 OR2L2 OR8B12 OR56A3 OR8B3 OR6N2 OR4N5 OR51E2 OR10G7 OR10A6 OR6C2 OR5B2 OR2AP1 OR7A17 OR10K2 OR56B1 OR52K1 OR51L1 OR52I2 OR4D10 OR6N1 OR8J3 OR2F1 OR13A1 OR52N2 OR1A1 OR9G4 OR52A5 OR1C1 OR2V1 OR1L8 OR56A1 OR10Z1 OR6Y1 OR5T1 OR7A10 OR10A5 OR1D2 OR2M4 OR5AU1 OR8H1 OR8G5 OR2M2 OR14J1 OR10H1 OR51E1 OR8K3 OR2F2 OR5D3 OR52H1 OR4K14 OR10A2 OR4D1 OR6C1 OR8D1 OR9I1 OR6B1 OR8G1 OR3A1 OR7E24 OR5M10 OR4K2 OR6F1 OR8H2 OR9G1 OR52E4 OR51G2 OR7A5 OR1E1 OR9K2 OR2AJ1 VN1R1 OR2J3 OR3A3 OR2A42 OR6C76 OR6C4 OR1M1 OR4F15 OR10G4 OR2AT4 OR5V1 OR1I1 OR4F6 OR10G3 OR52E5 OR2G6 OR5T2 OR4A16 OR6C74 OR2L3 OR6A2 OR11A1 OR2M3 OR9Q1 OR2B11 OR4M1 OR5K1 OR2Z1 OR2T10 OR2A5 OR5AS1 OR10H5 OR8A1 OR3A2 OR56A4 OR4K13 OR2I1 OR2C3 OR8B8 OR10K1 OR4D9 OR5D14 OR5A2 OR5AN1 OR2AG2 OR2A1 OR7D4 OR51V1 OR7G2 OR4P4 OR6C6 OR2A12 OR8B2 OR2A25 OR11H6 OR52N5 OR52A1 OR2V2 OR7C1 OR11G2 OR7D2 OR5A1 OR51B5 OR51M1 OR6J1 OR8D4 OR9Q2 OR52N4

Column: NIHMS1548185-supplement-Sup_Tables.xlsx-SI_Table_8-Unnamed_1
Caption: single cells was performed (5,538–11,184 cells per case; Fig. 1; Extended Data Fig. 1; **Supplementary Table 2**)
Genes (7): OR1I1 OR1M1 OR1C1 OR1L8 OR1A1 OR1D2 OR1E1

Column: NIHMS1548185-supplement-Sup_Tables.xlsx-SI_Table_8-Unnamed_2
Caption: single cells was performed (5,538–11,184 cells per case; Fig. 1; Extended Data Fig. 1; **Supplementary Table 2**)
Genes (25): OR2V2 OR2F1 OR2AT4 OR2AP1 OR2AJ1 OR2J3 OR2M2 OR2A42 OR2A12 OR2B11 OR2Z1 OR2L2 OR2A5 OR2F2 OR2T10 OR2AG2 OR2I1 OR2A1 OR2G6 OR2L3 OR2M3 OR2M4 OR2V1 OR2A25 OR2C3

Column: NIHMS1548185-supplement-Sup_Tables.xlsx-SI_Table_8-Unnamed_4
Caption: single cells was performed (5,538–11,184 cells per case; Fig. 1; Extended Data Fig. 1; **Supplementary Table 2**)
Genes (12): OR4F6 OR4D10 OR4F15 OR4D9 OR4D1 OR4K14 OR4A16 OR4P4 OR4K2 OR4M1 OR4N5 OR4K13

Column: NIHMS1548185-supplement-Sup_Tables.xlsx-SI_Table_8-Unnamed_5
Caption: single cells was performed (5,538–11,184 cells per case; Fig. 1; Extended Data Fig. 1; **Supplementary Table 2**)
Genes (14): OR5K1 OR5V1 OR5D3 OR5AN1 OR5AU1 OR5B2 OR5D14 OR5A2 OR5AS1 OR5A1 OR5T1 OR5T2 OR5M3 OR5M10

Column: NIHMS1548185-supplement-Sup_Tables.xlsx-SI_Table_8-Unnamed_6
Caption: single cells was performed (5,538–11,184 cells per case; Fig. 1; Extended Data Fig. 1; **Supplementary Table 2**)
Genes (14): OR6C76 OR6C75 OR6C2 OR6C6 OR6J1 OR6C74 OR6C4 OR6F1 OR6Y1 OR6B1 OR6N1 OR6N2 OR6A2 OR6C1

Column: NIHMS1548185-supplement-Sup_Tables.xlsx-SI_Table_8-Unnamed_7
Caption: single cells was performed (5,538–11,184 cells per case; Fig. 1; Extended Data Fig. 1; **Supplementary Table 2**)
Genes (8): OR7A10 OR7C1 OR7D2 OR7E24 OR7D4 OR7G2 OR7A17 OR7A5

Column: NIHMS1548185-supplement-Sup_Tables.xlsx-SI_Table_8-Unnamed_8
Caption: single cells was performed (5,538–11,184 cells per case; Fig. 1; Extended Data Fig. 1; **Supplementary Table 2**)
Genes (13): OR8D1 OR8K3 OR8B12 OR8B8 OR8G5 OR8G1 OR8B3 OR8J3 OR8H1 OR8D4 OR8B2 OR8A1 OR8H2

Column: NIHMS1548185-supplement-Sup_Tables.xlsx-SI_Table_8-Unnamed_9
Caption: single cells was performed (5,538–11,184 cells per case; Fig. 1; Extended Data Fig. 1; **Supplementary Table 2**)
Genes (6): OR9Q2 OR9Q1 OR9G1 OR9I1 OR9K2 OR9G4

Column: NIHMS1548185-supplement-Sup_Tables.xlsx-SI_Table_8-Unnamed_10
Caption: single cells was performed (5,538–11,184 cells per case; Fig. 1; Extended Data Fig. 1; **Supplementary Table 2**)
Genes (11): OR10K1 OR10G7 OR10G4 OR10A2 OR10Z1 OR10H1 OR10A5 OR10A6 OR10K2 OR10G3 OR10H5

Column: NIHMS1548185-supplement-Sup_Tables.xlsx-SI_Table_8-Unnamed_15
Caption: single cells was performed (5,538–11,184 cells per case; Fig. 1; Extended Data Fig. 1; **Supplementary Table 2**)
Genes (7): OR51B5 OR51E1 OR51E2 OR51M1 OR51L1 OR51V1 OR51G2

Column: NIHMS1548185-supplement-Sup_Tables.xlsx-SI_Table_8-Unnamed_16
Caption: single cells was performed (5,538–11,184 cells per case; Fig. 1; Extended Data Fig. 1; **Supplementary Table 2**)
Genes (11): OR52N4 OR52I2 OR52E4 OR52A1 OR52I1 OR52E5 OR52N2 OR52K1 OR52H1 OR52A5 OR52N5

Column: NIHMS1548185-supplement-Sup_Tables.xlsx-SI_Table_9-Unnamed_1
Caption: single cells was performed (5,538–11,184 cells per case; Fig. 1; Extended Data Fig. 1; **Supplementary Table 2**)
Genes (53): OR8D1 OR2F1 OR5AU1 OR1I1 OR4F6 OR5A2 OR8H2 OR2M3 OR2AG2 OR52K1 OR5K1 OR7C1 OR52I1 OR10A2 OR6N2 OR4K14 OR4D9 OR4F15 OR56A3 OR6C1 OR6C75 OR5AN1 OR6C4 OR6C2 OR9I1 OR9K2 OR6A2 OR8B3 OR6J1 OR10H5 OR7D4 OR4K2 OR7G2 OR56A4 OR1A1 OR8D4 OR6C6 OR10G3 OR4N5 OR3A3 OR2A42 OR2AT4 OR51M1 OR3A1 OR2V2 OR11G2 OR5A1 OR5T1 OR1M1 OR8G5 OR7A17 OR2A1 OR7A5

Column: NIHMS1548185-supplement-Sup_Tables.xlsx-SI_Table_9-Unnamed_2
Caption: single cells was performed (5,538–11,184 cells per case; Fig. 1; Extended Data Fig. 1; **Supplementary Table 2**)
Genes (17): OR2AG2 OR3A3 OR8A1 OR8D1 OR7A17 OR5B2 OR4K2 VN1R1 OR13A1 OR5AN1 OR2A1 OR6C76 OR7C1 OR5A2 OR8J3 OR7D4 OR10H1

Column: NIHMS1548185-supplement-Sup_Tables.xlsx-SI_Table_9-Unnamed_3
Caption: single cells was performed (5,538–11,184 cells per case; Fig. 1; Extended Data Fig. 1; **Supplementary Table 2**)
Genes (6): OR7C1 OR8G5 OR10H1 OR7E24 OR2AT4 OR6C4

Column: NIHMS1548185-supplement-Source_Dat_Fig3.xlsx-Fig_3c-gene
Genes (16): OR9K2 OR7C1 OR6C4 OR2AT4 OR7D4 OR10A6 OR4F6 OR5AU1 OR6N1 OR3A3 OR8J3 OR4D9 OR5A2 OR10G3 OR5A1 OR5AN1
